Paper: PMC4007621
Gene lists read by software from the paper's tables and supplementary files (Rummagene). Names were converted to human gene symbols, whatever the organism studied; row order is not kept.

Column: 1744-8069-10-19.pdf-2-Unnamed_0
Genes (6): SCN10A SCN1A SCN2A SCN3A SCN8A SCN9A
